Gene lists read by software from the paper's tables and supplementary files (Rummagene). Names were converted to human gene symbols, whatever the organism studied; row order is not kept.

Genes (136): GALNT17, AP4S1, DTNB, PAM, ABCA8, SNRK, EDIL3, CACNA1I, ABHD2, PIWIL3, DRC8, YAP1, SMIM45, ADCY5, CAB39L, NDUFA6, DNAAF10, RGS18, RASAL2, ACOXL, TYR, SPON1, NFIA, PTPRM, MED28, LPIN2, PRKCA, GAB2, TDRD9, HP1BP3, CDC5L, MAP3K2, DCC, EMC3, CA10, CABIN1, RGS6, SFXN4, RAB3C, SIK3, MICAL2, LRRC75A, CDC42EP3, PHACTR1, CATSPERE, ASTN2, RBMS3, RIOX2, TBC1D12, ARSB, MCTP1, ANKAR, ARHGAP10, SMG6, CMTM4, NPAS1, WRN, AVL9, BDH1, LOXL2, USP36, LEF1, XKR6, CDA, FAF1, FLVCR1, DMAC1, CNTNAP2, BCAS3, UFSP2, MAEA, IMMP2L, ZNF618, ZNF845, BMPER, ARID5B, ADGRB2, MTFR1L, LINGO2, SLC6A20, RBM19, NKAIN1, STRN3, DENND1A, ANKRD44, TRPC4, NEGR1, RNF130, MALRD1, CTTNBP2, PTGER3, TENM2, SCN10A, SHPK, FBXO42, ETFA, LYST, FBXL17, WDHD1, DCDC1, ITPRID1, TBC1D13, FRAS1, C10orf90, DAPK2, NLGN1, VWA8, LRP1B, CDH18, CENPP, VWA5B1, MEF2C, ESRRG, PLCB1, COL23A1, CAPZB, ZNF616, TMEM94, FNIP2, CATSPERB, TSPAN9, TRPM3, FOXP1, KIF17, SLCO6A1, CPNE8, KATNA1, DACT2, CDC42BPA, IL5RA, TP53BP2, PARVB, ITGB1, PDGFC, FER, FLNB
Column: 41467_2023_42278_MOESM4_ESM.xlsx-Supp_Data_11_candidate_populati-Unnamed_7
Caption: To test this, we computed MI separately for each genotyper at calls on Chromosome **1**  Supplementary Data 1-17

Genes (158): PPIL3, SPATC1L, NIPAL2, CTSK, TRAK1, FIS1, B4GALT1, PAK4, HLA-DQA1, SIRAL2, RFFL, TTC38, MDGA1, TMEM204, GINM1, RING1, ATP8B4, NDUFB1, SWAP70, NME1-NME2, GPM6A, PNMA8A, ZC3HAV1L, JAGN1, KRTCAP3, B3GALNT2, COA7, ZNF266, MFSD11, MRPL39, MB21D2, DDX51, CAMP, POU5F1, MRPL58, TK2, YBEY, KIF1B, ZSWIM7, HABP4, SERPINB10, RPL8, TIMM10, MRPL54, SLC6A4, CTSW, ALDOC, VAMP8, CRYZ, NMRAL1, DGKQ, NARF, FAHD1, TXNL4A, HEBP2, TRAM2, RAPGEFL1, NT5E, HLA-DQB1, GPR146, HIP1R, SMCO4, PHETA1, SLC44A5, RWDD3, DARS1, SLC27A5, RPL18A, RHBDF2, HDHD2, RNF181, ZNF79, ADK, SLFN5, MPC2, FRMPD1, MFSD6L, STX10, SWI5, ERAP1, ENTPD1, LHPP, CSTB, ENTPD2, KLK1, MRTO4, NT5C3B, DUS3L, ZFP57, GSTO1, MRI1, RPS11, ZFP30, PSMC5, NUDT13, ORMDL3, MYBL2, MZT1, METTL27, NUDT7, HDHD5, UACA, ABCA12, OAT, ARL5B, DSCC1, NR2F6, RTL6, RPS26, BSG, FIBP, ZNF391, FAM13B, SETD9, SLC8A1, SMPD2, DRC9, CKLF, DDX59, XAB2, CAPZB, CPT1C, CENPU, AQR, ERAP2, CENPQ, INTS8, SH2B3, LARP4B, AARS2, TRIM63, PRDM8, MRPL14, THNSL2, GPNMB, NSA2, XRRA1, HLA-DQB2, TCF19, SOCS3, DUSP14, MRPS7, GTF2H5, NUDT2, FDXR, CD151, MMUT, PLA2G4C, B4GALNT3, KLKB1, RHPN1, UROS, AFAP1L2, RPIA, ARHGEF19, PALD1, BCL2A1, C12orf76
Column: 41467_2023_42278_MOESM4_ESM.xlsx-Supp_Data_15_Significant_eTRs_i-Unnamed_4
Caption: To test this, we computed MI separately for each genotyper at calls on Chromosome **1**  Supplementary Data 1-17

Paper: PMC10593948
